Gene lists read by software from the paper's tables and supplementary files (Rummagene). Names were converted to human gene symbols, whatever the organism studied; row order is not kept.

Genes (50): ADAMTS14, AEBP2, AGAP3, ANGPTL6, APC2, ARID5A, CACNA1A, CAPN13, CAST, CNN1, COL11A2, COL6A3, DCAF8, DLG2, DNAH3, EBF2, EIF4G3, ELF4, FAM13B, GLT8D2, IQCK, ITLN1, KDM3A, LRTM3, MCTP2, MIDN, MKS1, MLXIP, NPTN, NXN, PARVA, PI4KB, PTGDR, PTPN12, RAB11FIP1, RNF175, RUSC1, SACK1E, SAFB2, SCARF1, SFT2D3, SMURF1, SPMIP10, SYNE1, TCERG1, TTN, UNC45A, XPO5, YY2, ZNF320
Column: NIHMS1648954-supplement-1648954_SuppTables.xlsx-Table_S6_1-Unnamed_8
Caption: We sampled 59 ASD brains and 15 controls (**Supplementary Table 1**)

Genes (5): ETS2, KDM3A, PCDH15, TULP4, VPS13D
Column: NIHMS1648954-supplement-1648954_SuppTables.xlsx-Table_S6_2-Unnamed_7
Caption: We sampled 59 ASD brains and 15 controls (**Supplementary Table 1**)

Genes (9): AGAP2, ARID1B, CAMTA2, CELF2, ITGB8, NEURL4, PLCG2, SOX30, TAF4
Column: NIHMS1648954-supplement-1648954_SuppTables.xlsx-Table_S7_1-Unnamed_2; NIHMS1648954-supplement-1648954_SuppTables.xlsx-Table_S7_1-Unnamed_10
Caption: We sampled 59 ASD brains and 15 controls (**Supplementary Table 1**)

Genes (154): ABCA2, ABL2, ACIN1, ACTN2, ACVR1B, ADGRB3, ADRB3, ANKRD17, AP2A2, ASB2, ATOH7, ATP2B2, ATP6V1B2, ATRX, BCL6, BMP8A, CACNA1A, CACNA1D, CACNG4, CARD9, CASP3, CBLN4, CDC42BPB, CDCA7, CDR2L, CEBPB, CELF4, CELSR3, CHD8, CLIC6, CORO1A, CPNE4, CUL4B, CYTH2, DNMT1, DPP8, DYNC1H1, EBF3, EIF3D, ELAVL3, ENTREP3, EVI5L, EXOC3L1, FBRS, FBXL7, FBXW7, FOXP4, FUS, FZD7, GATA5, GOLGA8K, GRIN2B, GSC, H3C12, HECW2, HMGCS1, HNF1B, HNRNPH1, KCMF1, KCNH2, KCNH7, KCNJ14, KDM4B, KIF5B, KIR3DL2, KMT2B, LDB2, LFNG, LRFN4, LRRC47, MAGED2, MAP3K12, MATR3, MGAT3, MRPS34, MTF1, NBEA, NCBP1, NKX1-1, NOTCH2, NR3C2, NSUN2, NYAP1, PC, PCDH11X, PCSK1N, PDE4D, PDGFRB, PHIP, POLR1B, PPM1J, PPP1R16B, PPP1R3D, PPP2R5B, PQBP1, PRAMEF4, PRKCB, PRRT3, PRSS36, PSD4, PSMC2, PSMD1, PTGDR2, PTPRF, PTPRS, RANBP9, RASIP1, RBM5, RBM8A, RHOBTB2, SCAND1, SCN2A, SLC12A5, SLC17A7, SLC1A6, SLC71A1, SMARCA4, SMARCD1, SMS, SNRNP200, SOD1, SOX13, SPEN, STMN3, SYNGAP1, TET3, TFAP2C, TGFB1I1, TMEM200B, TMEM52, TNFRSF25, TNNI1, TOMM40, TP53BP2, TRIM8, TRIP10, TRPC1, TSPAN10, TSSK6, UBE3A, UBR4, UGDH, UNC13A, USP22, USP9X, WDFY3, WWP1, XPO7, ZBTB41, ZNF362, ZNF492, ZNF668, ZNF771, ZRANB2
Column: NIHMS1648954-supplement-1648954_SuppTables.xlsx-Table_S7_2-Unnamed_2
Caption: We sampled 59 ASD brains and 15 controls (**Supplementary Table 1**)

Genes (152): ABCA2, ABL2, ACIN1, ACTN2, ACVR1B, ADGRB3, ADRB3, ANKRD17, AP2A2, ASB2, ATOH7, ATP2B2, ATP6V1B2, ATRX, BMP8A, CACNA1A, CACNA1D, CACNG4, CARD9, CASP3, CBLN4, CDC42BPB, CDCA7, CDR2L, CEBPB, CELF4, CELSR3, CHD8, CLIC6, CORO1A, CPNE4, CUL4B, CYTH2, DNMT1, DPP8, DYNC1H1, EBF3, EIF3D, ELAVL3, ENTREP3, EVI5L, EXOC3L1, FBRS, FBXL7, FBXW7, FOXP4, FUS, FZD7, GATA5, GOLGA8K, GRIN2B, GSC, H3C12, HECW2, HMGCS1, HNRNPH1, KCMF1, KCNH2, KCNH7, KCNJ14, KDM4B, KIF5B, KIR3DL2, KMT2B, LDB2, LFNG, LRFN4, LRRC47, MAGED2, MAP3K12, MATR3, MGAT3, MRPS34, MTF1, NBEA, NCBP1, NKX1-1, NOTCH2, NR3C2, NSUN2, NYAP1, PC, PCDH11X, PCSK1N, PDE4D, PDGFRB, PHIP, POLR1B, PPM1J, PPP1R16B, PPP1R3D, PPP2R5B, PQBP1, PRAMEF4, PRKCB, PRRT3, PRSS36, PSD4, PSMC2, PSMD1, PTGDR2, PTPRF, PTPRS, RANBP9, RASIP1, RBM5, RHOBTB2, SCAND1, SCN2A, SEPTIN2, SLC12A5, SLC17A7, SLC1A6, SLC71A1, SMARCA4, SMARCD1, SMS, SNRNP200, SOD1, SOX13, SPEN, STMN3, SYNGAP1, TET3, TFAP2C, TGFB1I1, TMEM200B, TMEM52, TNFRSF25, TNNI1, TOMM40, TP53BP2, TRIM8, TRIP10, TRPC1, TSPAN10, TSSK6, UBE3A, UBR4, UGDH, UNC13A, USP22, USP9X, WDFY3, WWP1, XPO7, ZBTB41, ZNF362, ZNF492, ZNF668, ZNF771, ZRANB2
Column: NIHMS1648954-supplement-1648954_SuppTables.xlsx-Table_S7_2-Unnamed_10
Caption: We sampled 59 ASD brains and 15 controls (**Supplementary Table 1**)

Genes (1643): AADACL2, AADAT, ABAT, ABCA12, ABCA13, ABCB1, ABCB11, ABCC5, ABCG1, ABHD15, ABHD17B, ABHD18, ABLIM3, ABRAXAS2, ACACA, ACACB, ACADS, ACAN, ACD, ACKR2, ACOD1, ACP5, ACSL3, ACSL6, ACTG1, ACVR2A, ACY3, ACYP2, ADA2, ADAM23, ADAMTS12, ADAMTS14, ADAMTS8, ADAMTSL4, ADCY2, ADCYAP1R1, ADGRB3, ADGRD1, ADGRF4, ADGRG4, ADORA1, ADORA2A, AEBP2, AFAP1L1, AFAP1L2, AFM, AGAP1, AGAP3, AGBL4, AGGF1, AGO2, AGT, AGTRAP, AHDC1, AIFM2, AK3, AKAP1, ALAS2, ALCAM, ALDH1B1, ALG2, ALK, ALPK3, ALX3, AMACR, AMELY, AMER3, AMMECR1, AMPD3, AMY2A, AMY2B, ANAPC15, ANGPTL2, ANGPTL6, ANKHD1, ANKHD1-EIF4EBP3, ANKRD2, ANKRD49, ANKRD6, ANKS1A, ANKS1B, ANKS6, ANKUB1, ANO1, ANO10, ANO2, ANO6, AP1B1, AP4E1, AP4M1, APBA2, APBB3, APEX2, API5, APOBEC3A, APOBEC3B, APOBEC3C, APOBEC3D, AQP4, AR, ARAP2, ARFGEF1, ARFIP1, ARHGAP15, ARHGAP17, ARHGAP19, ARHGAP21, ARHGAP42, ARHGEF12, ARHGEF16, ARHGEF25, ARHGEF3, ARHGEF4, ARHGEF40, ARHGEF6, ARID1A, ARPP21, ARSB, ARSD, ARSH, ARSL, ASB4, ASB8, ASH1L, ASPRV1, ASZ1, ATF7, ATG3, ATG5, ATG7, ATOH1, ATOH8, ATP10D, ATP11A, ATP11B, ATP11C, ATP13A1, ATP5F1C, ATP5F1D, ATP5F1E, ATP5MC2, ATP6AP2, ATP6V1E2, ATP8A2, ATP8B1, ATRNL1, ATXN7L3B, AUTS2, AVEN, AZIN1, B4GALNT1, B9D1, BACE2, BAIAP2L1, BCAS3, BCL2L10, BCLAF3, BCOR, BEX4, BFSP2, BHLHA15, BICDL1, BLOC1S5, BMP2, BMP7, BMPR1B, BOLA3, BRI3, BRINP1, BRIP1, BSN, BTC, BTG4, BTN2A2, BTN3A1, BTN3A2, BTRC, BUB1, C11orf86, C11orf87, C17orf67, C18orf32, C1QA, C1QB, C1QC, C1QL3, C1QTNF6, C1QTNF7, C1orf167, C1orf210, C20orf202, C2orf15, C9orf57, C9orf85, CA11, CA4, CA5B, CAAP1, CAB39, CACNA1A, CACNA1H, CAGE1, CALCRL, CALHM4, CALHM5, CAMK1D, CAMTA1, CAPN13, CAPN5, CAPZB, CARHSP1, CARMIL2, CASK, CASQ2, CAST, CATSPERE, CAV2, CBARP, CBS, CBX6, CCBE1, CCDC13, CCDC149, CCDC170, CCDC178, CCDC184, CCDC200, CCDC62, CCDC80, CCDC88C, CCDC92, CCL24, CCL26, CCSER1, CD226, CD27, CD2AP, CD2BP2, CD84, CDA, CDC14A, CDC37L1, CDC42EP5, CDCA7L, CDH10, CDH13, CDH18, CDH4, CDH7, CDH8, CDH9, CDHR3, CDK14, CDK18, CDKN2AIP, CDX4, CEACAM18, CEBPA, CEP57L1, CEP85L, CEP89, CERKL, CERS3, CETP, CFAP52, CFAP57, CFAP61, CFAP92, CHMP4B, CHP2, CHRDL2, CHRM1, CHRM2, CHRM5, CHRNA7, CHST15, CHST9, CHSY3, CIB2, CIMIP4, CIRBP, CKAP2L, CLASP1, CLCN4, CLCN5, CLDN11, CLDN3, CLDN4, CLEC19A, CLIC4, CLK2, CLN5, CLSTN2, CLTRN, CNN1, CNNM2, CNOT4, CNPY4, CNRIP1, CNTN4, CNTN5, CNTNAP2, CNTNAP4, CNTNAP5, COBLL1, COG2, COL13A1, COL17A1, COL19A1, COL22A1, COL26A1, COL28A1, COL4A4, COL5A1, COL6A3, COMMD8, COPB1, COPB2, COPS6, CORO7, CORO7-PAM16, COX4I1, CPA6, CPAMD8, CPZ, CRADD, CRBN, CRTC3, CRYGS, CSF2RB, CSGALNACT2, CSMD2, CSMD3, CTBS, CTCF, CTDSPL, CTNNA2, CTNNA3, CTNND1, CTNND2, CTSC, CTSZ, CUL3, CXCL13, CXXC4, CXorf38, CYB561A3, CYFIP2, CYP11A1, CYP2J2, CYP4F11, CYP4V2, CYP8B1, CYRIB, DAP3, DAPK1, DBP, DCAF1, DCAF17, DCAF8L1, DCC, DCDC2C, DCPH1, DCTN2, DCTPP1, DCUN1D1, DCUN1D4, DDAH1, DDB1, DDOST, DEMA1, DENR, DEUP1, DGCR2, DGKB, DGLUCY, DHCR7, DHRS9, DHX58, DIAPH2, DIRAS2, DLG2, DLG5, DLGAP4, DLK1, DMD, DNAH11, DNAH14, DNAH3, DNAH6, DNAJA3, DNAJB11, DNAJC14, DNMT1, DOCK1, DOK6, DOP1A, DPH6, DRAXIN, DRC1, DRC8, DSCAM, DSE, DSEL, DSTN, DTNBP1, DTX3, DYM, DYNC1H1, DYNC2H1, DYNC2LI1, DYRK3, DYTN, EBF1, EBF2, ECSIT, EDA, EDIL3, EEF1E1, EFCAB5, EFCC1, EFNA2, EFNA5, EHD4, EIF1AY, EIF2B5, EIF3G, EIF4E3, EIF4EBP3, EIF4G3, EIF5, ELAVL3, ELOF1, EMC8, EMX1, ENDOG, ENKD1, ENO1, ENSA, ENTHD1, ENTPD4, ENTPD6, ENTREP3, EPB41L2, EPB41L4A, EPHA6, EPHA7, EPHA8, EPN2, EPX, ERBB4, ERC1, ERC2, ERLIN2, ERN2, ERVV-1, ERVV-2, ESAM, ESR1, ESRRG, ESS2, ETV3, ETV3L, EVC, EVC2, EVI5L, EVX2, EXOC6, EYS, F2RL3, FAAH2, FAM114A1, FAM149A, FAM171A1, FAM174C, FAM177A1, FAM199X, FAM3B, FASTK, FBLN1, FBN2, FBRS, FBXL22, FBXL3, FBXL7, FBXO6, FBXW11, FCHO2, FCRL1, FCRL2, FCRL3, FDPS, FDX2, FEM1C, FER, FFAR2, FFAR3, FGFBP1, FGFBP2, FGR, FHIP2A, FHIT, FIBIN, FKBP15, FMN1, FMO4, FNDC9, FNIP1, FOCAD, FOLR3, FOXF1, FOXG1, FOXN4, FOXRED2, FRAT1, FRAT2, FRMD5, FRMPD2, FRMPD4, FSHR, FSTL5, FUT4, FUT8, FXN, FYRD1, GAB4, GABARAPL1, GABBR1, GABBR2, GABRA6, GABRB1, GABRE, GABRG3, GALM, GALNT12, GALNT7, GALNTL6, GAS6, GAS7, GATA3, GBA1, GBP6, GBX1, GCA, GFM1, GHRHR, GIGYF2, GIT1, GJE1, GLI3, GLP2R, GLT8D2, GLYATL1, GLYATL2, GMDS, GMIP, GNB1, GNB5, GNLY, GOLGA6L7, GP9, GPA33, GPATCH2, GPC5, GPC6, GPD2, GPLD1, GPR158, GPR34, GPR42, GPR68, GPR78, GRAP2, GRHL2, GRID2, GRIK2, GRIK4, GRIN2B, GRIN3A, GRM7, GSC2, GSE1, GSR, GSTP1, GTF2B, GTF2E1, GTF2E2, H1-3, H2AC7, H2AC8, H2BC9, H3C4, H3C6, H3C7, H3C8, H4C4, H4C5, H4C6, H4C7, HAVCR1, HAVCR2, HBA1, HBA2, HBM, HBQ1, HBZ, HCN1, HCN3, HCST, HDAC4, HDAC7, HDAC9, HDDC3, HDHD5, HELZ, HERC1, HERC3, HERC4, HERPUD1, HHIP, HIC2, HIGD1A, HIP1, HIP1R, HIPK3, HIVEP1, HIVEP2, HIVEP3, HK1, HLA-DMB, HLA-F, HMGA2, HMGB3, HMSD, HNF4A, HOATZ, HOGA1, HOOK1, HOOK2, HOXD1, HOXD10, HOXD11, HOXD12, HOXD13, HOXD3, HOXD4, HOXD8, HOXD9, HP1BP3, HPSE2, HRH1, HSP90B1, HSPB9, HTR1E, HTR3C, HTR3D, HTRA3, ICAM1, ICAM3, ICAM4, ICAM5, IDH3A, IFI6, IFNAR1, IFNAR2, IFNGR1, IFT56, IFT74, IGFBPL1, IGSF10, IL10RB, IL17RD, IL18RAP, IL1A, IL1B, IL1RAPL1, IL22RA2, IL2RB, IL31, IL5RA, ILDR2, IMPA1, ING2, INO80, INSM1, INSM2, INTS1, INTS2, IP6K3, IQCK, IRS1, ISX, ITGA1, ITGA4, ITIH6, IZUMO3, JARID2, JPH2, JUNB, KAT2A, KCNA2, KCNAB2, KCNE2, KCNH1, KCNH5, KCNH7, KCNIP4, KCNK16, KCNK17, KCNK9, KCNN2, KCTD16, KCTD19, KCTD7, KDM2B, KDM3A, KDM4B, KDM4C, KDM5D, KHDRBS2, KHDRBS3, KIAA0825, KIAA1217, KIAA1549L, KIAA1671, KIF13A, KIF17, KIF5A, KIF6, KIN, KIRREL1, KIRREL3, KLF9, KLHL14, KLHL18, KLRD1, KMT5B, KNOP1, KRABD1, KRABD4, KRT7, KRT81, KRT86, KRTAP23-1, KRTAP24-1, KRTAP25-1, KRTAP26-1, KRTAP27-1, KRTAP4-1, KRTAP4-2, KRTAP4-3, KRTAP4-4, KRTAP9-1, KRTAP9-2, KRTAP9-3, KRTAP9-4, KRTAP9-8, KY, KYAT1, KYAT3, L3MBTL1, L3MBTL3, LACTB2, LAIR2, LAMTOR1, LAPTM4A, LARGE1, LARP4B, LAYN, LBR, LCA5, LCLAT1, LCOR, LDB2, LDOC1, LEMD1, LEMD2, LENG8, LENG9, LHFPL3, LIPG, LIPT1, LMTK2, LONRF2, LOX, LOXL2, LPAR2, LPO, LRFN3, LRFN5, LRP12, LRP3, LRPPRC, LRRC36, LRRC41, LRRC43, LRRC4C, LRRC66, LRRC7, LRRC73, LRRC8A, LRRIQ3, LRRTM4, LRTM3, LRTOMT, LSAMP, LSM7, LTBR, LUC7L, LUZP2, LXN, LYG2, LYPLAL1, LYRM1, LYST, MACROD2, MACROH2A1, MACROH2A2, MAD1L1, MAD2L2, MAEL, MAFK, MAGEA4, MAGEE1, MAGEE2, MALRD1, MAMDC2, MAML2, MAN2A2, MAP1B, MAP2, MAP2K6, MAP4K3, MAP4K4, MAP6, MAPK6, MAPK7, MAPK8, MAPKAPK2, MARK3, MAS1, MAST1, MAST2, MAST4, MATN3, MBD6, MBLAC1, MCC, MCF2, MCF2L, MCF2L2, MCL1, MCM7, MCM9, MCTP2, MDFIC, MDGA2, MDM4, MED12L, MED13L, MEGF10, MEGF6, MEIS1, MELTF, METTL17, METTL21C, METTL27, METTL8, MEX3B, MFAP4, MFN2, MFSD8, MIB1, MICALL2, MIDN, MIIP, MIOS, MITD1, MKS1, MLF1, MLIP, MLN, MLXIP, MMP19, MMS19, MOB1A, MOG, MON2, MORC4, MPRIP, MRGPRF, MRM2, MRPL30, MRPL4, MRPS10, MRPS27, MRS2, MSANTD2, MSH6, MSTO1, MTHFD2, MTMR12, MTMR7, MTUS2, MUC12, MUC2, MUC3A, MUC5AC, MUC7, MXD1, MYBBP1A, MYL10, MYL11, MYL3, MYL9, MYLK, MYO16, MYO1H, MYO5B, MYO7A, MYOG, MYPN, MYT1L, NADK, NALCN, NALF1, NALF2, NAP1L2, NAT1, NCBP2, NCBP2AS2, NCK2, NCOA2, NDFIP2, NDP, NDRG2, NDST4, NDUFB11, NDUFV1, NEDD4L, NEFH, NEGR1, NELFCD, NELL1, NETO1, NEU2, NF1, NFKB1, NFKBID, NGEF, NKAIN3, NLGN1, NLGN4X, NLK, NLN, NLRC5, NMBR, NMT2, NOL11, NPAP1, NPAS1, NPHP4, NPRL3, NPS, NPTN, NPTXR, NPY1R, NPY2R, NPY5R, NR4A2, NRGN, NRN1, NRXN3, NSUN4, NT5C2, NT5DC4, NTF3, NTM, NUAK2, NUDT1, NUDT8, NUF2, NUGGC, NUMA1, NUP155, NXNL2, OAF, OMP, OOSP1, OPA1, OPRPN, OR10AD1, OR10H4, OR10K1, OR10K2, OR10R2, OR10T2, OR11L1, OR2T8, OR2W3, OR4D10, OR4D11, OR4D2, OR4D9, OR5AS1, OR5B17, OR5B2, OR5B3, OR7E24, OR8H1, OR8H2, OR8H3, OR8I2, OR8J1, OR8K1, OR8K3, OR8U1, ORMDL2, OSBP, OSBPL8, OTOF, P2RX7, P2RY11, P3H2, PABIR2, PABIR3, PADI2, PAGE2B, PAK3, PAK5, PAM16, PARD3B, PARD6A, PARVA, PASD1, PC, PCCA, PCDH15, PCDH7, PCNX1, PDCL3, PDE4D, PDGFC, PDK4, PDS5A, PDSS2, PEBP4, PELI1, PELO, PFKFB1, PFKFB3, PFKM, PHF20, PI4K2A, PI4KA, PI4KB, PIGK, PIGV, PIGZ, PIK3R1, PINK1, PINX1, PIP4K2C, PIP5K1A, PITPNC1, PIWIL4, PKLR, PKNOX1, PLA2G4A, PLA2G4E, PLAA, PLEK, PLEKHA8, PLEKHH2, PLK4, PLN, PLOD1, PLPP4, PLPP6, PLXNA2, PMM2, POGLUT2, POLD3, POLR1C, POU2AF1, POU2F3, PPA1, PPAN, PPAN-P2RY11, PPARGC1A, PPFIA2, PPFIA4, PPP1CB, PPP1R16B, PPP1R3B, PPP1R42, PPP2R5A, PPP4R4, PRAG1, PRC1, PRDM1, PRDM16, PRDM9, PRDX2, PRELID3B, PRICKLE2, PRIM2, PRKAR1B, PRKD1, PRKG2, PRLR, PRNP, PROM1, PRPF8, PRR11, PRR14, PRR20A, PRR20B, PRR20C, PRR20D, PRR20E, PRSS50, PRTFDC1, PRTG, PSMA1, PSMA5, PSMB8, PSMB9, PSMD4, PSMF1, PTBP2, PTCHD4, PTER, PTGDR, PTGER2, PTGER3, PTH1R, PTPN12, PTPN23, PTPRC, PTPRG, PTPRN2, PTPRQ, PTPRS, PTPRT, PUDP, PXMP4, PYGB, QPCT, QTMAN, R3HDML, RAB3C, RAB5C, RAB5IF, RABGAP1L, RAD54L, RAE1, RALGAPA1, RALGPS1, RALYL, RAPGEF3, RASA2, RASGEF1B, RASL11A, RASSF6, RAVER1, RBM10, RBM41, RBM47, RBMS1, RBMX, RBMXL1, RBP2, RCCD1, RCVRN, REC114, REEP3, REG1A, REG1B, REG3A, RERE, RET, RFC3, RFLNA, RFPL1, RFX5, RGS5, RHBDD1, RHBDL3, RHOBTB2, RHOT1, RILP, RIMS1, RIMS2, RIOK1, RNASE13, RNASE7, RNASE8, RNASEH2A, RNF112, RNF13, RNF169, RNF175, RNF186, RNF34, RNGTT, RNPC3, ROBO1, ROBO2, RORA, RP2, RPAP3, RPL17, RPL17-C18orf32, RPL18, RPL21, RPN1, RPP38, RPS3A, RPS4Y2, RPTN, RRBP1, RRP12, RTBDN, RTN1, RTP4, RUNDC3B, RUSC1, RWDD1, RXFP3, RXRG, RYR1, S100A7, S100A7A, SACK1E, SAFB, SAFB2, SANBR, SAR1A, SARNP, SBF2, SCAMP3, SCARA5, SCARF1, SCEL, SCML2, SCN10A, SCN8A, SDHB, SDK2, SEC11C, SEC61B, SECISBP2, SEMA4D, SEMA5A, SEMA6D, SEMA7A, SENP5, SERPINB10, SERPINB2, SERPINB8, SERPIND1, SERPINH1, SGCD, SGCZ, SGIP1, SGK2, SGMS2, SGTB, SH2D5, SH2D7, SH3D19, SH3KBP1, SHFL, SIAE, SIGLEC10, SIGLEC12, SIGLEC8, SIN3B, SKA2, SLA2, SLAIN1, SLAMF1, SLC10A5, SLC12A3, SLC14A2, SLC15A5, SLC25A40, SLC25A53, SLC26A7, SLC28A1, SLC2A9, SLC31A2, SLC35A4, SLC35A5, SLC39A2, SLC39A8, SLC3A2, SLC41A2, SLC43A2, SLC45A2, SLC46A2, SLC48A1, SLC4A2, SLC4A3, SLC4A5, SLC4A9, SLC5A11, SLC5A7, SLC5A9, SLC66A1, SLC6A5, SLC7A10, SLC7A14, SLC7A9, SLC9A1, SLC9A3, SLC9A4, SLCO2B1, SLCO3A1, SLIT2, SLIT3, SLK, SMCO4, SMIM11, SMIM18, SMLR1, SMOC2, SNAI2, SNAP25, SNAP29, SNORC, SNRPN, SNTG1, SNX30, SNX6, SNX8, SOD2, SORBS2, SORL1, SORT1, SOX11, SOX7, SPA17, SPACA4, SPANXC, SPATA12, SPATA13, SPATA16, SPATA17, SPATA6, SPATA6L, SPDYA, SPECC1L, SPEF2, SPHK2, SPIN1, SPNS2, SPNS3, SPO11, SPON1, SPOPL, SPOUT1, SPPL2B, SPPL3, SPR, SPRING1, SPTBN1, SRA1, SRCAP, SRFBP1, SRGAP1, SRP54, SSPN, SSR1, SSX2IP, ST6GAL1, ST6GALNAC3, ST8SIA1, STAG2, STAU2, STING1, STK11, STK11IP, STK3, STMN4, STPG2, STRIP1, STX5, STX7, STX8, STXBP5, SUCLG2, SUGCT, SULF1, SULT2B1, SUSD4, SYN2, SYNE2, SYPL1, SYPL2, SYT12, SYT17, TAAR5, TAAR6, TAAR8, TAAR9, TACR2, TACR3, TAF1, TAF3, TAF6, TAFA1, TAOK1, TAP1, TAP2, TAPBPL, TAS2R16, TBATA, TBC1D10B, TBC1D13, TBC1D2B, TBC1D5, TBCCD1, TBL1Y, TBX10, TBX22, TBX3, TCEAL8, TCERG1L, TCF24, TCF4, TCF7L2, TCHH, TCHHL1, TDG, TDRD12, TECPR1, TEKT5, TENM1, TENM3, TEX30, TFEC, TFPI, TGIF2, TGIF2-RAB5IF, TICAM2, TIE1, TIGD4, TIMD4, TIMM13, TINCR, TIPE3, TJAP1, TJP2, TKFC, TLK1, TLR2, TLR4, TMCC2, TMCO4, TMED7-TICAM2, TMEM106A, TMEM108, TMEM117, TMEM125, TMEM132C, TMEM132D, TMEM132E, TMEM135, TMEM156, TMEM160, TMEM161B, TMEM164, TMEM183A, TMEM186, TMEM191C, TMEM233, TMEM247, TMEM253, TMEM255B, TMEM47, TMEM74, TMEM74B, TMLHE, TMPRSS6, TMPRSS9, TMUB1, TMX4, TNFAIP8, TNFRSF10B, TNFSF18, TNPO1, TNRC6C, TOX2, TP53I13, TPCN2, TPK1, TPPP2, TPPP3, TRAM1, TRAPPC13, TRAPPC3L, TRAPPC9, TRERF1, TRHDE, TRIM35, TRIM37, TRIM58, TRIQK, TRMT61B, TRNT1, TSC22D1, TSG101, TSPAN5, TSPYL6, TSSK2, TST, TTC29, TTC7B, TTI1, TTN, TTYH1, TUBB1, TUBGCP3, TWIST1, TXN2, TYROBP, TYSND1, UAP1, UBA1, UBAC2, UBE2D2, UBE2QL1, UBE3A, UBE3D, UBL4B, UBL7, UBN2, UBTD1, UEVLD, UGGT2, UGT2B17, UHMK1, UHRF1, UNC13B, UNC13C, UNC45A, UNC5CL, UPB1, UPP2, UPRT, UQCC2, UQCC6, UQCRH, USP12, USP14, USP3, USP32, UTY, VAMP1, VANGL1, VASN, VIPR2, VN1R2, VN1R4, VPS33B, VPS54, VRK1, VSIG2, VSTM2L, VTCN1, VTI1A, VWA2, VWC2, VWCE, WDR11, WDR35, WDR72, WDR74, WNT2, XIRP2, XKR6, XPO5, XRRA1, XXYLT1, YIPF3, YTHDC2, YY1AP1, ZBED3, ZBTB18, ZC3H4, ZCCHC18, ZDBF2, ZDHHC1, ZDHHC15, ZFAND1, ZFHX3, ZFP57, ZFR, ZFYVE28, ZGLP1, ZIC2, ZIC5, ZKSCAN1, ZMAT4, ZNF101, ZNF136, ZNF14, ZNF177, ZNF181, ZNF20, ZNF212, ZNF219, ZNF3, ZNF341, ZNF365, ZNF385C, ZNF449, ZNF474, ZNF48, ZNF521, ZNF559, ZNF592, ZNF599, ZNF625, ZNF627, ZNF653, ZNF664, ZNF677, ZNF687, ZNF699, ZNF703, ZNF721, ZNF75D, ZNF771, ZNF783, ZNF804B, ZNF816, ZNF845, ZPBP, ZRANB2, ZSCAN21
Column: NIHMS1648954-supplement-1648954_SuppTables.xlsx-Table_S11-Table_11_Genotype-tissue_expression_data_for_genes_adjacent_to_mosaic_mutations
Caption: We sampled 59 ASD brains and 15 controls (**Supplementary Table 1**)

Genes (21): AEBP2, AGAP3, CACNA1A, CAST, COL11A2, COL6A3, DCAF8, DNAH3, EIF4G3, FAM13B, GLT8D2, PARVA, PTGDR, PTPN12, RNF175, SACK1E, SAFB2, SCARF1, TCERG1, TTN, UNC45A
Column: nihms-1648954.nxml--Gene
Caption: samples, we identified 21 potentially damaging exonic sSNVs, including validated variants in PCR-based samples (**Table 1**)  Damaging mosaic mutations identified in this studyDamaging Mosaic Mutations in Constrained GenesCACNA1ASAFB2PTPN12DCAF8TCERG1COL11A2AGAP3FAM13BEIF4G3AEBP2Damaging Mosaic Mutations in Non-Constrained GenesDNAH3SCARF1CASTCOL6A3PARVAGLT8D2FAM83EUNC45ARNF175TTNPTGDR

Paper: PMC7983596
